Paper: PMC4944276
Gene lists read by software from the paper's tables and supplementary files (Rummagene). Names were converted to human gene symbols, whatever the organism studied; row order is not kept.

Column: zjv6657.nxml--Unnamed_5
Genes (10): CGA MAG GGT1 GCG DOCK11 TBX1 AGT TAT CAT MPG
